Gene lists read by software from the paper's tables and supplementary files (Rummagene). Names were converted to human gene symbols, whatever the organism studied; row order is not kept.

Genes (30): BIN1, BMP1, BMP6, CDC7, CHAF1A, CLK1, CNTF, ERBB2, ETS1, FGFR4, HPRT1, LITAF, MEN1, MMP16, MMP17, NCAM1, NEK3, NRAS, PKD1, PMEL, PPAT, RASSF7, RGS4, SEMG1, SH3BP2, SIVA1, SPARC, SPTA1, TNFRSF10B, TOP1
Column: 1479-5876-3-12.nxml--Genes
Caption: blot analysis revealed a good reproducibility of the cDNA array analysis (i.e. less than **1**)  Genes differentially expressed in antibody-treated versus untreated BT474 cellExtracellular matrix remodeling:COL11MMP17MMP16SPARCAdhesion:PKD1NCAMM-cadherinCytoskeleton plasticity:SPTA1Signal transduction:RGS4GASBMP1FGFR4PMEL17ETS-1ERBB2TGF-betaN-rasHRSKIRBMP6BIN1SGICDC7CNTFSH3BP2Apoptosis:CD27BPDR5Metabolism:PPATHPRTImmune response:MHC class IReplication/repair/transcription:CHAF1ANEK3BTGHRC1TOP1CLK1Functionally unclassifiedPIG7menin

Paper: PMC555956
